Source: Rummagene, which extracts columns of genes from supplementary tables. Genes are given as human symbols even where the study used another organism, and not in the table's order.

Genes (6): POT1, ACD, CDKN2A, BAP1, CDK4, TERF2IP
Column: PCMR-30-307-s003.xlsx-Table_S3-Unnamed_1
Caption: were protein‐altering and 44 were silent (non‐synonymous to silent mutation ratio = 2.022; Tables **S4**)  Table S1. Clinical summary. Table S2. QC metric of NGS data. Table S3. Germline profile. Table S4. All somatic mutations [M_4180]. Table S5. Exonic somatic mutations [M_4180]. Table S6. Mutation rate per megabase. Table S7. All SNV validations. Table S8. All CNVs from battenberg. Table S9. All InDels from scalpel. Table S10. Translocations from lumpy  Click here for additional data file

Genes (122): PRAMEF2, OR1A1, KCNJ6, SPSB2, CHD7, HTR3D, CR1, CCDC88B, LONRF1, GRIK4, RBM5, WRAP73, ALB, PPFIA3, OR6N1, PTPRG, PAGE5, C6orf118, ATXN3L, GSDME, LIMCH1, IGFN1, DNAH7, GOLGA8T, GPR68, HSD3B1, ZNF628, ATG4B, DENND4C, CPZ, VAV1, SH3BP5, TNRC6C, DMBT1, ABCB7, HAPLN1, GRIA4, NCLN, SYN1, FRMPD3, OR5W2, SETDB2, ZNF676, HK3, WNK3, HPRT1, CENPF, ATP7B, WDR41, CLEC18C, GRIA3, EPS8L3, PARP15, SPATA31A6, POU3F4, AGXT, BRDT, CYP11A1, NEXMIF, POTEE, ZNF2, PXYLP1, SLC16A9, MTR, ALX3, NOC3L, SGSM1, TBX22, COL11A2, DPYD, AGAP9, OR4C46, HROB, MYH15, CAP1, MKI67, SLFNL1, LRRC4C, REC8, ATF3, CMYA5, RASGRF1, SMURF2, MYCBP2, UNC79, STK26, AKAP6, ASXL2, SNRNP200, EFCAB6, RSPH4A, NRK, RTN4RL2, REPS1, DNAH3, BTBD18, PNPLA6, NWD2, C2CD3, SPAG17, KBTBD8, ALOX5, BRAF, LIAS, PDE6D, PCDHGA2, NDST4, FIG4, PRSS16, ANK1, ANKFN1, GNAT2, WNT8A, PPFIBP1, NMT1, CDKN2A, GABRA2, BMP6, GCDH, GNPTAB, SRGAP3, DNAH1
Column: PCMR-30-307-s003.xlsx-Table_S5-Gene_Name

Genes (121): CAP1, LIMCH1, CHD7, IGFN1, SLC16A9, CR1, PRAMEF2, HROB, BRDT, SYN1, ZNF676, PRSS16, COL11A2, CCDC88B, GSDME, CMYA5, ASXL2, ZNF628, GRIK4, PPFIA3, EFCAB6, NEXMIF, SPSB2, HTR3D, CDKN2A, AKAP6, HPRT1, BMP6, ALX3, ANK1, PCDHGA2, ANKFN1, DPYD, ATXN3L, C2CD3, STK26, RTN4RL2, NWD2, OR4C46, WNT8A, EPS8L3, MGAM2, SETDB2, TNRC6C, WDR41, SRGAP3, PTPRG, HSD3B1, CPZ, REPS1, FIG4, GRIA3, MYCBP2, DNAH1, OR6N1, CYP11A1, NMT1, POTEE, ATP7B, TBX22, GPR68, SNRNP200, POU3F4, REC8, RASGRF1, LONRF1, ATF3, KCNJ6, OR5W2, PDE6D, FRMPD3, KBTBD8, GNAT2, NOC3L, CLEC18C, HAPLN1, OR1A1, SMURF2, ABCB7, RSPH4A, GCDH, LIAS, SPATA31A6, GABRA2, NRK, DENND4C, PNPLA6, RBM5, C6orf118, GRIA4, GOLGA8T, DNAH7, SLFNL1, ALB, PARP15, HK3, UNC79, SPAG17, WNK3, MYH15, NDST4, PXYLP1, LRRC4C, AGXT, BTBD18, SGSM1, VAV1, PPFIBP1, NCLN, MKI67, WRAP73, ATG4B, SH3BP5, GNPTAB, DMBT1, BRAF, DNAH3, ALOX5, PAGE5, MTR, CENPF
Column: PCMR-30-307-s003.xlsx-Table_S5-Ensembl_Gene_ID

Genes (5): PCDHA8, PCDHGA10, UGT1A10, PCDHA13, PCDHA2
Column: PCMR-30-307-s003.xlsx-Table_S4-Unnamed_194; PCMR-30-307-s003.xlsx-Table_S4-Unnamed_195

Genes (38): GNAT2, LIAS, SH3BP5, CDH8, IGFN1, LONRF1, SMURF2, SPSB2, HSD3B1, CDKN2A, PCDHGA2, WDR41, TBX22, GRIA3, OR51F2, FRMPD3, ZNF2, LIMCH1, AKAP6, HAPLN1, PRSS16, CR1, BMP6, PAGE5, C2CD3, COL11A2, REC8, STK26, RBM5, CYP11A1, BRDT, OR1A1, TNRC6C, AGXT, MYH15, DPYD, CHD7, HPRT1
Column: PCMR-30-307-s003.xlsx-Table_S7-Unnamed_8

Genes (37): IGFN1, STK26, BRDT, TNRC6C, CR1, LIAS, PCDHGA2, LONRF1, AGXT, HSD3B1, SH3BP5, CYP11A1, REC8, HPRT1, HAPLN1, SMURF2, DPYD, FRMPD3, AKAP6, RBM5, OR51F2, CHD7, CDH8, PAGE5, SPSB2, PRSS16, WDR41, COL11A2, GRIA3, C2CD3, MYH15, GNAT2, LIMCH1, BMP6, CDKN2A, TBX22, OR1A1
Column: PCMR-30-307-s003.xlsx-Table_S7-Unnamed_9

Paper: PMC5435926
